Paper: PMC3287908
Source: Rummagene, which extracts columns of genes from supplementary tables. Genes are given as human symbols even where the study used another organism, and not in the table's order.

Column: 1753-6561-5-S9-S69.nxml--Model_1
Caption: Table **2**  Feature selectionGeneFLT1SRPRTGRPA3LAMB3RPL27CYP3A43PRKCAPIK3C2BAgeSmokePIK3C3ARNTUBA3KDR
Genes (14): ACP1, ADAMTS7, ARNT, CYP3A43, FLT1, GOLGA1, HFE, LARGE1, MDN1, MMS19, PIK3C3, TEX14, TG, UBA3

Column: 1753-6561-5-S9-S69.nxml--Unnamed_7
Caption: Table **2**  Feature selectionGeneFLT1SRPRTGRPA3LAMB3RPL27CYP3A43PRKCAPIK3C2BAgeSmokePIK3C3ARNTUBA3KDR
Genes (13): ARNT, FLT1, KDR, LAMB3, PIK3C2B, PIK3C3, PPIF, PRKCA, RPA3, RPL27, SRPRA, TG, UBA3
